Paper: PMC9929231
Source: Rummagene, which extracts columns of genes from supplementary tables. Genes are given as human symbols even where the study used another organism, and not in the table's order.

Column: 41398_2023_2355_MOESM3_ESM.docx-0-Gene
Caption: AD [25] and the volume of EEA1 positive puncta for each individual from the IMABio**3**  Supplementary Table 3
Genes (71): GRN LILRB2 ADAM17 CASS4 RBCK1 CLU JAZF1 ABCA1 TPCN1 BIN1 ANKH KLF16 CTSH PRDM7 MAF PRKD3 SEC61G IDUA WDR81 PLEKHA1 PTK2B WDR12 EPHA1 TMEM106B SIGLEC11 CTSB HS3ST5 EPDR1 APP TNIP1 USP6NL HLA-DQA1 ICA1 ANK3 INPP5D FOXF1 SHARPIN WNT3 SORL1 TSPAN14 SPPL2A MS4A4A CR1 PLCG2 CLNK UNC5CL MYO15A SCIMP BCKDK RHOH SPDYE3 MME CD2AP IL34 RASGEF1C TSPOAP1 SLC2A4RG ABCA7 SLC24A4 ACE SPI1 EED SNX1 TREML2 MINDY2 APH1B BLNK UMAD1 COX7C ADAMTS1 DOC2A

Column: 41398_2023_2355_MOESM3_ESM.docx-0-Known_locus
Caption: AD [25] and the volume of EEA1 positive puncta for each individual from the IMABio**3**  Supplementary Table 3
Genes (24): PLCG2 APH1B INPP5D BIN1 TREM2 CASS4 CD2AP MAPT IL34 KAT8 TSPOAP1 SORL1 CR1 CLU ABCA7 ACE ADAM10 ADAMTS1 PICALM PTK2B EPHA1 SPPL2A NME8 ECHDC3
